Paper: PMC8763314
Gene lists read by software from the paper's tables and supplementary files (Rummagene). Names were converted to human gene symbols, whatever the organism studied; row order is not kept.

Column: Table_3.XLSX-工作表1-Table_S3_Correlation_coefficients_among_all_traits_in_the_RIL_population_across_six_environments
Caption: Correlation analysis between traits pairs across all the environments was carried out separately (**Supplementary Table 3**)  Click here for additional data file
Genes (5): FLT3LG FMOD SI STK36 TGM1
